Gene lists read by software from the paper's tables and supplementary files (Rummagene). Names were converted to human gene symbols, whatever the organism studied; row order is not kept.

Genes (7): TH, ACTB, GAPDH, PITX3, SLC6A3, LMX1B, DDC
Column: mmc1.pdf-1-Primers; mmc4.pdf-49-Primers

Paper: PMC11440053
